Paper: PMC11321353
Gene lists read by software from the paper's tables and supplementary files (Rummagene). Names were converted to human gene symbols, whatever the organism studied; row order is not kept.

Column: LSA-2024-02618.nxml-Table_2-Protein
Genes (30): MYH9, RAC2, ARPC3, FGG, VASP, GCA, ITGB3, STX11, CTSG, BPI, PECAM1, CYBB, GP1BA, FGA, ELANE, MYL12A, ECM1, CD47, FERMT3, GP1BB, FCGR3B, CD63, ARPC4-TTLL3, ITGA2B, SERPINB1, FN1, CD9, FGB, ITGAM, ITGB2
